Gene lists read by software from the paper's tables and supplementary files (Rummagene). Names were converted to human gene symbols, whatever the organism studied; row order is not kept.

Genes (31): ABCA5, ABCC11, ALDH6A1, AOC1, ARNT, ARSA, CAV1, CYP2D6, CYP2R1, CYP3A5, CYP4F11, CYP4F12, EPHX2, FMO4, GPX4, GPX7, GSR, GSTM2, GSTO2, GSTZ1, NUDT8, PIAS2, PON1, SLC22A10, SLC29A4, SQSTM1, SULT2A1, UGT2A1, UROC1, VKORC1, XRCC5
Column: fgene-10-00007.nxml--Gene
Caption: Bonferroni correction (minimal p-value of the four genetic models < 1.54E-05; Figure 3 and **Table 2**)  eQTL analysis: Significant associations from multivariate regression models after Bonferroni correction (only minimal p-values of four genetic models used are listed)ABCA5ABCC11AOC1ALDH6A1ARNTARSACAV1CYP2D6CYP2R1CYP3A5CYP4F11CYP4F12EPHX2FMO4GPX4GPX7GSRGSTM2GSTO2GSTZ1NUDT8PIAS2PON1SLC22A10SLC29A4SQSTM1SULT2A1UGT2A1UROC1VKORC1XRCC5

Genes (336): ABCA1, ABCA2, ABCA3, ABCA4, ABCA5, ABCA6, ABCA7, ABCA8, ABCB1, ABCB10, ABCB11, ABCB4, ABCB5, ABCB6, ABCB7, ABCB8, ABCB9, ABCC1, ABCC10, ABCC11, ABCC2, ABCC3, ABCC4, ABCC5, ABCC6, ABCC8, ABCC9, ABCD1, ABCD2, ABCD3, ABCD4, ABCE1, ABCF1, ABCF2, ABCF3, ABCG1, ABCG2, ABCG4, ABCG5, ABCG8, ADH1A, ADH1B, ADH1C, ADH4, ADH5, ADH6, ADH7, AHR, AHRR, ALDH1A1, ALDH1A2, ALDH1A3, ALDH1B1, ALDH2, ALDH3A1, ALDH3A2, ALDH3B1, ALDH3B2, ALDH4A1, ALDH5A1, ALDH6A1, ALDH7A1, ALDH8A1, ALDH9A1, AOC1, AOX1, ARNT, ARSA, BSG, CABIN1, CARM1, CAT, CAV1, CDA, CEBPA, CES1, CES2, CFTR, CHURC1, COMT, CREBBP, CRP, CYB5R3, CYP11A1, CYP11B1, CYP11B2, CYP17A1, CYP19A1, CYP1A1, CYP1A2, CYP1B1, CYP20A1, CYP21A2, CYP24A1, CYP26A1, CYP26C1, CYP27A1, CYP27B1, CYP2A13, CYP2A6, CYP2A7, CYP2B6, CYP2C18, CYP2C19, CYP2C8, CYP2C9, CYP2D6, CYP2D7, CYP2E1, CYP2F1, CYP2J2, CYP2R1, CYP2S1, CYP39A1, CYP3A4, CYP3A43, CYP3A5, CYP3A7, CYP46A1, CYP4A11, CYP4B1, CYP4F11, CYP4F12, CYP4F2, CYP4F3, CYP4F8, CYP4Z1, CYP51A1, CYP7A1, CYP7B1, CYP8B1, DHRS2, DPYD, EAF2, EP300, EPHX1, EPHX2, EPS8L3, ESR1, ESR2, ESRRA, ESRRB, ESRRG, FMO1, FMO2, FMO3, FMO4, FOXA2, FOXA3, GPS2, GPX2, GPX4, GPX7, GSR, GSS, GSTA1, GSTA2, GSTA3, GSTA4, GSTA5, GSTK1, GSTM1, GSTM2, GSTM3, GSTM4, GSTM5, GSTO1, GSTO2, GSTP1, GSTT1, GSTT2B, GSTZ1, HIF1A, HNF1A, HNF4A, HNMT, IL6ST, INSIG1, INSIG2, KCNJ11, MED1, MGMT, MGST1, MGST2, MGST3, MIF, MPO, NAT1, NAT2, NCOA1, NCOA2, NCOA3, NCOA6, NCOR1, NCOR2, NNMT, NOS1, NOS2, NOS3, NR0B2, NR1H2, NR1H3, NR1H4, NR1I2, NR1I3, NR2C1, NR2C2, NR2F1, NR2F2, NR3C1, NR3C2, NR5A2, NUDT8, PGRMC1, PGRMC2, PIAS2, PLG, PON1, PON2, PON3, POR, PPARA, PPARD, PPARG, PPARGC1A, PRMT1, RARA, RNF40, RXRA, SIRT1, SLC10A1, SLC10A2, SLC15A1, SLC15A2, SLC16A1, SLC16A3, SLC16A7, SLC19A1, SLC22A1, SLC22A10, SLC22A11, SLC22A12, SLC22A14, SLC22A15, SLC22A16, SLC22A17, SLC22A2, SLC22A25, SLC22A3, SLC22A4, SLC22A5, SLC22A6, SLC22A7, SLC22A8, SLC22A9, SLC27A1, SLC28A1, SLC28A2, SLC28A3, SLC29A1, SLC29A2, SLC29A4, SLC2A4, SLC2A5, SLC47A1, SLC47A2, SLC5A12, SLC5A6, SLC67A1, SLC6A6, SLC7A5, SLC7A8, SLCO1A2, SLCO1B1, SLCO1B3, SLCO1C1, SLCO2A1, SLCO2B1, SLCO3A1, SLCO4A1, SLCO4C1, SLCO5A1, SLCO6A1, SOD1, SOD2, SOD3, SQSTM1, STAT3, SULF1, SULT1A1, SULT1A2, SULT1A3, SULT1A4, SULT1B1, SULT1C2, SULT1E1, SULT2A1, SULT2B1, SULT4A1, TAP1, TAP2, TPMT, TRPC1, TRPC3, TRPC4, TRPC5, TRPC6, TRPC7, TRPM1, TRPM6, TRPM7, TRPV4, TYMS, UGT1A1, UGT1A10, UGT1A3, UGT1A4, UGT1A5, UGT1A6, UGT1A7, UGT1A8, UGT1A9, UGT2A1, UGT2B10, UGT2B11, UGT2B15, UGT2B17, UGT2B28, UGT2B4, UGT2B7, UROC1, VDR, VKORC1, WHR1, XDH, XRCC5
Column: Table_2.xlsx-ADME_panel_genes-Supplement_Table_2_Genes_included_in_ADME_NGS_panel
Caption: real-time PCR, protein levels by Western blot, and enzyme activity levels by mass spectrometry (**Supplementary Table S2**)  Click here for additional data file

Genes (251): ABCA1, ABCA2, ABCA3, ABCA4, ABCA5, ABCA6, ABCA8, ABCB1, ABCB10, ABCB4, ABCB5, ABCB6, ABCB8, ABCC1, ABCC10, ABCC11, ABCC2, ABCC3, ABCC4, ABCC5, ABCC9, ABCD1, ABCD2, ABCD3, ABCE1, ABCF2, ABCF3, ABCG1, ABCG2, ABCG4, ABCG5, ABCG8, ADH1B, ADH1C, ADH4, ADH6, ADH7, AHRR, ALDH1A1, ALDH1A2, ALDH1A3, ALDH1B1, ALDH2, ALDH3A1, ALDH3A2, ALDH3B2, ALDH4A1, ALDH5A1, ALDH6A1, ALDH7A1, ALDH8A1, ALDH9A1, AOX1, CABIN1, CARM1, CAT, CAV1, CDA, CEBPA, CES2, CFAP119, CFTR, CHURC1, COMT, CREBBP, CRP, CYP11A1, CYP11B1, CYP11B2, CYP17A1, CYP19A1, CYP1A1, CYP1B1, CYP24A1, CYP26A1, CYP27A1, CYP27B1, CYP2A13, CYP2A6, CYP2C18, CYP2C8, CYP2D6, CYP2E1, CYP2J2, CYP2S1, CYP39A1, CYP3A4, CYP3A43, CYP3A5, CYP3A7, CYP46A1, CYP4A11, CYP4B1, CYP4F11, CYP4F12, CYP4F2, CYP51A1, CYP7A1, CYP8B1, DHRS2, DPYD, EAF2, EP300, EPHX2, ESR1, ESR2, ESRRB, ESRRG, FMO1, FMO2, FMO3, FMO4, FOXA2, FOXA3, GPS2, GPX2, GPX4, GPX7, GSR, GSS, GSTA3, GSTA4, GSTA5, GSTK1, GSTM1, GSTM2, GSTM3, GSTM4, GSTO1, GSTO2, GSTP1, GSTT2B, HNF1A, INSIG2, MED1, MGMT, MGST1, MGST2, MGST3, MIF, MPO, NAT1, NCOA1, NCOA2, NCOA3, NCOA6, NCOR2, NOS1, NOS2, NOS3, NR0B2, NR1H2, NR1H3, NR1H4, NR2C1, NR2F2, NR3C1, NR3C2, NR5A2, NUDT8, PGRMC1, PGRMC2, PLG, PON1, PON2, PON3, POR, PPARD, PPARG, PPARGC1A, PRMT1, RXRA, SIRT1, SLC10A1, SLC10A2, SLC15A2, SLC16A1, SLC16A7, SLC19A1, SLC22A1, SLC22A10, SLC22A12, SLC22A14, SLC22A15, SLC22A16, SLC22A17, SLC22A2, SLC22A25, SLC22A3, SLC22A4, SLC22A5, SLC22A6, SLC22A7, SLC22A8, SLC27A1, SLC28A3, SLC29A1, SLC29A2, SLC2A4, SLC2A5, SLC47A2, SLC5A6, SLC6A6, SLC7A5, SLCO1C1, SLCO2A1, SLCO2B1, SLCO3A1, SLCO4A1, SLCO5A1, SLCO6A1, SOD1, SQSTM1, SULF1, SULT1A1, SULT1A2, SULT1A4, SULT1B1, SULT1E1, SULT2A1, SULT2B1, TAP1, TOMM40L, TPMT, TRPC1, TRPC3, TRPC4, TRPC5, TRPC6, TRPC7, TRPM1, TRPM6, TRPV4, UGT1A1, UGT1A10, UGT1A4, UGT1A6, UGT1A7, UGT1A8, UGT1A9, UGT2A1, UGT2B10, UGT2B15, UGT2B17, UGT2B28, UGT2B4, UGT2B7, VDR, VKORC1, XDH, XRCC5
Column: Table_2.xlsx-ADME_panel_genes-Unnamed_10
Caption: real-time PCR, protein levels by Western blot, and enzyme activity levels by mass spectrometry (**Supplementary Table S2**)  Click here for additional data file

Genes (36): ABCB1, ABCG2, ADH1A, ADH1B, ADH1C, AHR, ALDH1A1, CFTR, COMT, CYP1A2, CYP2A6, CYP2B6, CYP2C19, CYP2C8, CYP2C9, CYP2D6, CYP2E1, CYP2J2, CYP3A4, CYP3A5, CYP4F2, DPYD, GSTP1, GSTT1, KCNJ11, NAT2, NR1I2, SLC19A1, SLC22A1, SLCO1B1, SULT1A1, TPMT, TYMS, UGT1A1, VDR, VKORC1
Column: Table_3.XLSX-Supplement_Table_3-Supplement_Table_3_Novel_variants_observed_in_very_important_pharmacogenes_n_36
Caption: observed 502 unannotated variants in these genes (dbSNP151), 120 of them representing missense variants (**Supplementary Table S3**)  Click here for additional data file

Paper: PMC6365429
